Paper: PMC11100777
Gene lists read by software from the paper's tables and supplementary files (Rummagene). Names were converted to human gene symbols, whatever the organism studied; row order is not kept.

Column: media-2.xlsx-DN_subcluster_marker_genes-cluster
Genes (14): BBS9, C12orf57, C2, C3, C4A, C5, C6, C7, C9, NUCLEOLIN, PLAC8, POLR3H, SUPT20H, TBL1XR1
